Paper: PMC9306494
Gene lists read by software from the paper's tables and supplementary files (Rummagene). Names were converted to human gene symbols, whatever the organism studied; row order is not kept.

Column: fgene-13-914646.nxml--Gene_symbol
Caption: 2B. The genes corresponding to these targets were further confirmed by the UniProt database (**Table 2**)  The 212 intersecting potential targets of HNSCC and YWLSHMGCRARCYP17A1CYP19A1ESR2ESR1SHBGCYP2C19SLC6A2RORASLC6A4ACHEVDRNR1H2CDC25ANOS2NR3C1CDC25BSHHDRD2PRKCAPRKCDALOX5PTGS2PTGESHPGDMAPK8ERBB2EGFRMAPK14CHEK1MTORPIK3CAAKT1ICAM1SCN9AAURKBCHUKRBP4MAP2K1CDK6CDK4FLT1EPHX1CDK2CDK7PLK4TTKCDK5FLT3CSF1RABL1MDM2PAK1PRKCETRPV4P2RX3KDRF2RCTSDSLC6A3PDGFRAPDGFRBSTSMAPK1KCNA5F2IKBKBSMOMC1RJAK1NR1I2EDNRBAURKAMMP1IGF1RMMP13CCKBRMMP2MMP14APPTGFBR2TGFBR1METACKR3IDH1AKR1C3KIF11CCND1IL6STPRKDCALKKITGRIN2AMDM4SYKCDK1CCNB1CYP2D6PIK3CBCYP2C9CYP3A4CCND3CCND2MAPK10TKTPTGER4PDE5AGABRG2CTSBPIK3CDPIK3CGDYRK1AGSK3BHDAC6PGRNLRP3HIF1AAXLPARP1CASP3CASP7NTRK1P2RX7ACVRL1MAPK9LRRK2CBFBEPAS1TNFTOP2AMMP3PPARAPTPN11ITGB1PPARGALOX12THRBACEEDNRAECE1ITGAVITGB3PRSS1STAT5BCASRPLCG1PLECPLA2G2ATYMSEPHA2SRD5A2MMESERPINE1MIFMMP7HPGDSMCL1MMP9HSP90AA1MMP12TERTSCDTOP1PTGS1MAPK3IDO1CYP26A1BCL2L1CA9CA2CYP1B1ABCC1ABCG2PIM1MPOPIK3R1DAPK1SRCPTK2PLK1CSNK2A1CXCR1ABCB1NUAK1AKR1C1AKR1A1MAPTINSRMYLKAPEX1TYRHSD17B1AHRPLGTTRODC1CFTRLCKCYP1A1CYP1A2NTRK2HSPA1APLAUSIRT1HSP90B1MMP8IGFBP3SNCAIGFBP5IGFBP2IGFBP1
Genes (212): ABCB1, ABCC1, ABCG2, ABL1, ACE, ACHE, ACKR3, ACVRL1, AHR, AKR1A1, AKR1C1, AKR1C3, AKT1, ALK, ALOX12, ALOX5, APEX1, APP, AR, AURKA, AURKB, AXL, BCL2L1, CA2, CA9, CASP3, CASP7, CASR, CBFB, CCKBR, CCNB1, CCND1, CCND2, CCND3, CDC25A, CDC25B, CDK1, CDK2, CDK4, CDK5, CDK6, CDK7, CFTR, CHEK1, CHUK, CSF1R, CSNK2A1, CTSB, CTSD, CXCR1, CYP17A1, CYP19A1, CYP1A1, CYP1A2, CYP1B1, CYP26A1, CYP2C19, CYP2C9, CYP2D6, CYP3A4, DAPK1, DRD2, DYRK1A, ECE1, EDNRA, EDNRB, EGFR, EPAS1, EPHA2, EPHX1, ERBB2, ESR1, ESR2, F2, F2R, FLT1, FLT3, GABRG2, GRIN2A, GSK3B, HDAC6, HIF1A, HMGCR, HPGD, HPGDS, HSD17B1, HSP90AA1, HSP90B1, HSPA1A, ICAM1, IDH1, IDO1, IGF1R, IGFBP1, IGFBP2, IGFBP3, IGFBP5, IKBKB, IL6ST, INSR, ITGAV, ITGB1, ITGB3, JAK1, KCNA5, KDR, KIF11, KIT, LCK, LRRK2, MAP2K1, MAPK1, MAPK10, MAPK14, MAPK3, MAPK8, MAPK9, MAPT, MC1R, MCL1, MDM2, MDM4, MET, MIF, MME, MMP1, MMP12, MMP13, MMP14, MMP2, MMP3, MMP7, MMP8, MMP9, MPO, MTOR, MYLK, NLRP3, NOS2, NR1H2, NR1I2, NR3C1, NTRK1, NTRK2, NUAK1, ODC1, P2RX3, P2RX7, PAK1, PARP1, PDE5A, PDGFRA, PDGFRB, PGR, PIK3CA, PIK3CB, PIK3CD, PIK3CG, PIK3R1, PIM1, PLA2G2A, PLAU, PLCG1, PLEC, PLG, PLK1, PLK4, PPARA, PPARG, PRKCA, PRKCD, PRKCE, PRKDC, PRSS1, PTGER4, PTGES, PTGS1, PTGS2, PTK2, PTPN11, RBP4, RORA, SCD, SCN9A, SERPINE1, SHBG, SHH, SIRT1, SLC6A2, SLC6A3, SLC6A4, SMO, SNCA, SRC, SRD5A2, STAT5B, STS, SYK, TERT, TGFBR1, TGFBR2, THRB, TKT, TNF, TOP1, TOP2A, TRPV4, TTK, TTR, TYMS, TYR, VDR

Column: Table2.xlsx-GeneCards-Gene_Symbol
Caption: Click here for additional data file
Genes (1593): A2ML1, ABCA1, ABCB1, ABCC1, ABCC2, ABCC3, ABCC6, ABCG2, ABL1, ABRAXAS1, ACAN, ACE, ACTA1, ACTA2, ACTB, ACTC1, ACTG1, ACTN4, ACVR1, ACVR1B, ADA, ADA2, ADAM10, ADAM12, ADAM17, ADAM9, ADAR, ADCY10, ADH1B, ADH1C, ADIPOQ, AFG3L2, AFP, AGER, AGO2, AGR2, AGRN, AHR, AIFM1, AIMP2, AIP, AKR1C1, AKR1C3, AKT1, AKT2, AKT3, ALB, ALCAM, ALDH1A1, ALDH2, ALDOA, ALK, ALOX12, ALOX15B, ALOX5, ALPP, ALS2, ALX4, AMACR, AMER1, AMPH, ANGPT1, ANGPT2, ANKLE2, ANKRD11, ANO1, ANPEP, ANTXR1, ANTXR2, ANXA1, ANXA2, ANXA5, AOPEP, APAF1, APC, APC2, APEX1, APOA1, APOB, APOE, APP, AR, ARAF, AREG, ARID1A, ARID1B, ARSB, ASPA, ASPM, ASXL1, ATM, ATP1A2, ATP1A3, ATP7A, ATR, ATRIP, ATRX, AURKA, AURKB, AXIN1, AXIN2, AXL, B2M, B3GALT6, B3GAT3, B4GALT7, BAD, BAG1, BAG3, BAK1, BAP1, BARD1, BAX, BAZ1B, BBC3, BCAR1, BCAR3, BCL10, BCL2, BCL2L1, BCL2L11, BCL6, BCOR, BCR, BDNF, BECN1, BGLAP, BGN, BIN1, BIRC2, BIRC3, BIRC5, BLACAT1, BLM, BMI1, BMP1, BMP2, BMP4, BMP6, BMP7, BMPR1A, BMPR1B, BMPR2, BNIP3, BRAF, BRCA1, BRCA2, BRD4, BRDT, BRF1, BRIP1, BRMS1, BSCL2, BSG, BTC, BTK, BUB1, BUB1B, BUB3, C11orf65, CA2, CA9, CACNA1A, CACNA1G, CADM1, CALB2, CALCA, CALR, CANT1, CAPN3, CASK, CASP10, CASP2, CASP3, CASP7, CASP8, CASP9, CASR, CAT, CAV1, CBFB, CBL, CC2D2A, CCDC8, CCK, CCKBR, CCL2, CCL20, CCL5, CCN1, CCN2, CCN6, CCNA1, CCNA2, CCNB1, CCND1, CCND2, CCND3, CCNE1, CCNG1, CCNH, CCNL1, CCR5, CCR6, CCR7, CD19, CD209, CD24, CD274, CD28, CD34, CD36, CD4, CD40, CD40LG, CD44, CD68, CD79A, CD80, CD82, CD8A, CD9, CDC25A, CDC25B, CDC25C, CDC42, CDC6, CDC73, CDH1, CDH11, CDH13, CDH2, CDH3, CDK1, CDK2, CDK4, CDK5, CDK5RAP2, CDK6, CDK7, CDKL5, CDKN1A, CDKN1B, CDKN1C, CDKN2A, CDKN2B, CDKN2C, CDKN3, CDX2, CEACAM3, CEACAM5, CEACAM6, CEBPA, CENPE, CENPF, CEP152, CEP290, CEP57, CEP63, CEP85L, CFAP47, CFLAR, CFTR, CHAT, CHD4, CHD7, CHEK1, CHEK2, CHGA, CHI3L1, CHKA, CHRNA1, CHRNA3, CHRNA5, CHRNE, CHRNG, CHST3, CHUK, CIB1, CIITA, CIP2A, CIZ1, CLCN1, CLDN1, CLDN3, CLDN4, CLDN7, CLPTM1L, CLTC, CLU, COL11A1, COL18A1, COL1A1, COL1A2, COL27A1, COL2A1, COL3A1, COL4A1, COL4A5, COL6A1, COL6A2, COL6A3, COL7A1, COLQ, COMP, COMT, COX5A, COX7B, CP, CPAP, CPLANE1, CPT2, CR2, CREB1, CREBBP, CRIPTO, CRKL, CRNN, CRP, CRYAB, CSF1, CSF1R, CSF2, CSF3, CSNK2A1, CSTB, CTAG1A, CTAG1B, CTAG2, CTBP1, CTC1, CTCF, CTLA4, CTNNA1, CTNNA2, CTNNB1, CTNND1, CTSB, CTSD, CTSK, CTTN, CUL1, CUL3, CUL7, CUX1, CXADR, CXCL1, CXCL10, CXCL12, CXCL14, CXCL8, CXCR1, CXCR2, CXCR3, CXCR4, CYCS, CYLD, CYP17A1, CYP19A1, CYP1A1, CYP1A2, CYP1B1, CYP24A1, CYP26A1, CYP27B1, CYP2A6, CYP2C19, CYP2C9, CYP2D6, CYP2E1, CYP3A4, CYP3A5, DACT1, DAG1, DAPK1, DCC, DCK, DCLK1, DCN, DDB2, DDC, DDIT3, DDR1, DDR2, DDX3X, DDX41, DES, DHFR, DIABLO, DICER1, DIPK1A, DIS3L2, DKC1, DKK1, DKK3, DLEC1, DLK1, DLST, DMBT1, DMD, DMPK, DNAJC21, DNM2, DNMT1, DNMT3A, DNMT3B, DOK7, DPH1, DPYD, DRD2, DROSHA, DSP, DUSP1, DVL1, DVL3, DYM, DYNC1H1, DYNC2H1, DYRK1A, DYSF, E2F1, E2F2, E2F3, EBAG9, EBF3, ECM1, EDN1, EDNRA, EDNRB, EEF1A1, EEF1A2, EFEMP1, EFNA1, EFNB1, EGF, EGFR, EGR1, EHMT1, EIF2AK2, EIF2B2, EIF2B5, EIF4E, EIF4EBP1, ELAC2, ELANE, ELAVL1, ELF3, ELN, ELP4, EMD, ENG, ENO1, ENO2, ENPP1, EP300, EPAS1, EPCAM, EPHA2, EPHA3, EPHB2, EPHB4, EPHX1, EPO, EPOR, ERBB2, ERBB3, ERBB4, ERCC1, ERCC2, ERCC3, ERCC4, ERCC5, ERCC6, ERCC8, EREG, ERF, ERG, ESCO2, ESR1, ESR2, ETS1, ETV1, ETV4, ETV6, EVC2, EWSR1, EXO1, EXOSC3, EXT1, EXT2, EYA1, EZH2, EZR, F13A1, F2, F2R, F3, F5, FADD, FAN1, FANCA, FANCB, FANCC, FANCD2, FANCE, FANCF, FANCG, FANCI, FANCL, FANCM, FAS, FASLG, FASN, FAT2, FAT4, FBLN1, FBN1, FBXW7, FCGR2A, FCGR3A, FEN1, FGA, FGF1, FGF2, FGF3, FGF4, FGF7, FGF8, FGFR1, FGFR2, FGFR3, FGFR4, FH, FHIT, FHL1, FKBP14, FKRP, FLCN, FLG, FLI1, FLNA, FLNB, FLT1, FLT3, FLT4, FMR1, FN1, FOLH1, FOS, FOSL1, FOXA1, FOXC1, FOXC2, FOXE1, FOXE3, FOXG1, FOXL2, FOXM1, FOXO1, FOXO3, FOXP1, FOXP3, FSCN1, FSHR, FTO, FUS, FZD2, FZD3, FZD4, GAB1, GABRG2, GADD45A, GALC, GALNS, GAPDH, GAST, GATA1, GATA2, GATA3, GATA4, GBA1, GCH1, GDF15, GDF3, GDF5, GDF6, GDNF, GFAP, GGT1, GH1, GHR, GHRH, GHRL, GJA1, GJB2, GJC2, GLB1, GLI1, GLI2, GLI3, GMNN, GNA11, GNAQ, GNAS, GNB1, GNRH1, GNRHR, GPC3, GPC4, GPC6, GPER1, GPNMB, GPR68, GPX1, GRB2, GREB1, GREM1, GRIN2A, GRIN2B, GRN, GRP, GRPR, GSK3B, GSN, GSTM1, GSTM3, GSTP1, GSTT1, GTF2I, GUSB, GZMB, H2AC18, H2AX, H3-3A, H3C11, H3C2, HABP2, HACE1, HARS1, HAVCR2, HBB, HBEGF, HDAC1, HDAC2, HDAC4, HDAC6, HDAC8, HDAC9, HELLS, HEPACAM, HERC2, HFE, HGF, HIC1, HIF1A, HK2, HLA-A, HLA-B, HLA-DQA1, HLA-DQB1, HLA-DRB1, HLA-G, HMGA1, HMGA2, HMGB1, HMGCR, HMMR, HMOX1, HNF1A, HNF1B, HNF4A, HNRNPA2B1, HNRNPK, HOPX, HOXB13, HP, HPGD, HPRT1, HPSE, HRAS, HSD17B1, HSP90AA1, HSPA1A, HSPA4, HSPA5, HSPA8, HSPB1, HSPD1, HSPG2, HYAL1, IBSP, ICAM1, ICOSLG, ID1, IDH1, IDH2, IDO1, IDUA, IFI16, IFI27, IFNA1, IFNA2, IFNB1, IFNG, IGF1, IGF1R, IGF2, IGF2BP3, IGF2R, IGFBP1, IGFBP2, IGFBP3, IGFBP5, IGFBP7, IHH, IKBKB, IKBKG, IL10, IL11, IL13, IL15, IL17A, IL18, IL1A, IL1B, IL1RN, IL2, IL24, IL2RA, IL2RB, IL3, IL4, IL4R, IL6, IL6R, IL6ST, IL7, ILK, ING1, ING3, INPPL1, INS, INSR, IRF1, IRS1, IRS2, ITGA2, ITGA3, ITGA5, ITGA6, ITGAV, ITGB1, ITGB3, ITGB4, JAG1, JAK1, JAK2, JUN, JUP, KAT5, KAT6B, KCNH1, KCNQ1, KCNQ2, KDM1A, KDM4C, KDM5B, KDM6A, KDR, KEAP1, KIF11, KIF14, KIF15, KIF1B, KIF22, KIF7, KISS1, KIT, KITLG, KL, KLF4, KLF5, KLF6, KLHL7, KLK10, KLK3, KLK4, KLK6, KLLN, KLRK1, KMT2A, KMT2B, KMT2C, KMT2D, KNL1, KRAS, KRT1, KRT10, KRT13, KRT14, KRT17, KRT18, KRT19, KRT20, KRT5, KRT7, KRT8, L1CAM, LAMA2, LAMC2, LASP1, LBR, LCN2, LCP1, LDHA, LEF1, LEP, LEPR, LGALS1, LGALS3, LHCGR, LHX3, LIFR, LIG4, LIMK1, LIN28B, LMNA, LMNB1, LMNB2, LMX1B, LOX, LOXL2, LOXL4, LRP1, LRP4, LRP5, LRP6, LRRC56, LRRK2, LTA, LTBP3, LY6D, LYN, LYVE1, LZTR1, LZTS1, MACC1, MACF1, MAD1L1, MAD2L2, MAF, MAGEA1, MAGEA3, MAGEA4, MAP2K1, MAP2K2, MAP2K4, MAP3K1, MAP3K8, MAPK1, MAPK10, MAPK14, MAPK3, MAPK8, MAPK9, MAPT, MAX, MBL2, MBTPS2, MC1R, MCL1, MCM2, MCM3, MCM4, MCM7, MCPH1, MDH2, MDK, MDM2, MDM4, MECOM, MECP2, MED12, MED13L, MEFV, MEGF8, MELK, MEN1, MEOX1, MET, MFAP5, MFN2, MFSD2A, MGMT, MIF, MINPP1, MITF, MKI67, MKS1, MLH1, MLH3, MLXIPL, MME, MMP1, MMP10, MMP11, MMP12, MMP13, MMP14, MMP2, MMP3, MMP7, MMP9, MN1, MPL, MPO, MRAS, MRC2, MRE11, MSH2, MSH3, MSH6, MSLN, MSMB, MSR1, MST1R, MSX1, MSX2, MT-ATP6, MT-CO1, MT-CO2, MT-CYB, MT-ND1, MT-ND2, MT-ND4L, MTA1, MTAP, MTDH, MTHFR, MTM1, MTOR, MTR, MTRR, MTUS1, MUC1, MUC16, MUC2, MUC4, MUC5AC, MUC6, MUSK, MUTYH, MVP, MYB, MYC, MYCL, MYCN, MYD88, MYH11, MYH3, MYH7, MYH8, MYH9, MYLK, MYO18B, MYO1B, MYO5A, MYOD1, MYOG, NAB2, NAGLU, NALCN, NAMPT, NANOG, NAT1, NAT2, NBN, NCAM1, NCOA2, NCOA3, NCOA4, NCOR1, NCOR2, NDE1, NDRG1, NDUFA13, NDUFAF2, NDUFB11, NEB, NEFL, NEK9, NES, NF1, NF2, NFE2L2, NFIB, NFKB1, NFKB2, NFKBIA, NGF, NGFR, NHEJ1, NHP2, NIPBL, NKX2-1, NLRP1, NLRP3, NME1, NOD2, NODAL, NOG, NOP10, NOS2, NOS3, NOTCH1, NOTCH2, NOTCH3, NOTCH4, NOVA1, NPC1, NPM1, NQO1, NR1H2, NR1I2, NR3C1, NR5A1, NRAS, NRG1, NRP1, NSD1, NSD2, NSUN2, NT5E, NTHL1, NTRK1, NTRK2, NTRK3, NTS, NUMA1, NUP214, NUS1, NUTM1, OBSL1, OCA2, ODC1, OFD1, OGFR, OGG1, OPCML, P2RX7, PAFAH1B1, PAK1, PALB2, PALLD, PARN, PARP1, PAWR, PAX1, PAX2, PAX3, PAX5, PAX6, PAX7, PAX8, PBRM1, PCNA, PCNT, PDCD1, PDCD4, PDGFA, PDGFB, PDGFRA, PDGFRB, PDPN, PDX1, PECAM1, PENK, PER1, PEX6, PFAS, PGAP3, PGBD3, PGR, PHGDH, PHOX2B, PIGA, PIK3C2A, PIK3CA, PIK3CB, PIK3CG, PIK3R1, PIK3R2, PIM1, PIN1, PIP, PITX2, PKHD1, PKM, PKP1, PLA2G2A, PLA2G6, PLAG1, PLAU, PLAUR, PLCB1, PLCG1, PLEC, PLG, PLK1, PLK2, PLK4, PLP1, PML, PMM2, PMS1, PMS2, POGZ, POLD1, POLE, POLG, POLH, POLK, POLR1C, POMC, PON1, POP1, POR, POSTN, POT1, POU5F1, PPARA, PPARG, PPARGC1A, PPM1D, PPP1CB, PPP2R1A, PPP2R1B, PRDM16, PRDX1, PRF1, PRKAA1, PRKACA, PRKAR1A, PRKCA, PRKCD, PRKCE, PRKCZ, PRKD1, PRKDC, PRKN, PRL, PRLR, PRMT7, PRNP, PROM1, PRPF8, PRRT2, PRSS1, PSAP, PSAT1, PSCA, PSG2, PTCH1, PTCH2, PTEN, PTGER4, PTGS1, PTGS2, PTH, PTH1R, PTHLH, PTK2, PTK2B, PTK6, PTN, PTPN11, PTPN13, PTPN22, PTPRC, PTPRJ, PTPRT, PTTG1, PUF60, PXN, RAB23, RAB25, RAB33B, RABL3, RAC1, RACK1, RAD21, RAD50, RAD51, RAD51B, RAD51C, RAD51D, RAD52, RAD54L, RAF1, RAPSN, RARA, RARB, RARG, RARS1, RASA1, RASA2, RASSF1, RB1, RBBP8, RBX1, RECK, RECQL, RECQL4, RELA, RERE, REST, RET, REV3L, RHBDF2, RHO, RHOA, RHOB, RHOBTB2, RHOC, RINT1, RIPK1, RIT1, RNASEL, RNF6, ROBO1, ROCK1, ROR2, ROS1, RPGRIP1L, RPL11, RPL15, RPL18, RPL26, RPL27, RPL31, RPL35, RPL35A, RPL5, RPS10, RPS10-NUDT3, RPS15A, RPS17, RPS19, RPS20, RPS24, RPS26, RPS27, RPS28, RPS29, RPS6KA3, RPS6KB1, RPS7, RRAS, RRAS2, RRM1, RRM2, RRM2B, RSPH1, RSPH14, RSPH3, RSPH4A, RSPH6A, RSPH9, RTEL1, RUNX1, RUNX2, RUNX3, RYR1, S100A2, S100A4, S100A6, S100A8, S100A9, S100B, SAA1, SALL4, SASH1, SAT1, SATB2, SBDS, SCAI, SCN1A, SCN2A, SCN4A, SCN8A, SCN9A, SCUBE3, SDC1, SDCCAG8, SDHA, SDHAF2, SDHB, SDHC, SDHD, SEC23B, SELE, SELENBP1, SELENON, SEMA3A, SEMA4A, SEPTIN9, SERPINA1, SERPINA3, SERPINB13, SERPINB2, SERPINB3, SERPINB5, SERPINE1, SETBP1, SETD2, SF3B1, SFN, SFRP1, SGSH, SHBG, SHC1, SHH, SHMT1, SHOC2, SHOX, SIRT1, SIRT3, SIX1, SKI, SKP2, SLC19A1, SLC25A1, SLC25A11, SLC26A2, SLC29A1, SLC2A1, SLC39A13, SLC52A3, SLC5A5, SLC67A1, SLC6A3, SLC9A9, SLMAP, SLPI, SLX4, SMAD1, SMAD2, SMAD3, SMAD4, SMAD6, SMAD7, SMARCA2, SMARCA4, SMARCAL1, SMARCB1, SMARCE1, SMC1A, SMC3, SMO, SNAI1, SNAI2, SNCA, SNCG, SNRPN, SOCS1, SOCS3, SOD1, SOD2, SOS1, SOS2, SOST, SOX10, SOX11, SOX2, SOX4, SOX5, SOX6, SOX9, SP1, SPARC, SPATA16, SPDEF, SPEN, SPHK1, SPINK1, SPINT2, SPP1, SPRED1, SPTAN1, SQSTM1, SRA1, SRC, SRD5A2, SREBF1, SRY, SS18, SST, SSTR2, SSX1, SSX2, ST14, STAT1, STAT3, STAT5A, STAT5B, STAT6, STIL, STIM1, STK11, STK4, STMN1, STS, STUB1, STX1A, STXBP1, SUFU, SULF1, SULT1A1, SUZ12, SYK, SYNE1, SYP, TACC3, TACSTD2, TAP1, TBC1D24, TBL1XR1, TBX1, TBX15, TBX3, TBX4, TCF12, TCF3, TCF4, TCF7, TCF7L2, TCIRG1, TCOF1, TEK, TERT, TET2, TFAP2A, TFE3, TFF1, TFRC, TG, TGFA, TGFB1, TGFB2, TGFB3, TGFBR1, TGFBR2, TGIF1, TGM2, TGM6, TH, THAP1, THBS1, THPO, THRB, TIMELESS, TIMP1, TIMP2, TIMP3, TINF2, TJP1, TK1, TKT, TLR2, TLR3, TLR4, TLR5, TLR7, TLR9, TMC6, TMC8, TMEM127, TMEM67, TMPRSS2, TNC, TNF, TNFRSF10A, TNFRSF10B, TNFRSF10D, TNFRSF11A, TNFRSF11B, TNFRSF1A, TNFRSF1B, TNFRSF6B, TNFSF10, TNFSF11, TNNI2, TNNT3, TOE1, TOP1, TOP2A, TOR1A, TP53, TP53BP1, TP63, TP73, TPD52, TPM2, TPM3, TPO, TPX2, TRAPPC2, TREX1, TRIM24, TRIP13, TRPS1, TRPV4, TSC1, TSC2, TSG101, TSHR, TSR2, TTK, TTN, TTR, TUBA1A, TUBB, TUBB3, TUBB4A, TUG1, TUSC3, TWIST1, TXN, TYMP, TYMS, TYR, U2AF1, UBE2T, UBE3A, UCHL1, UFSP2, UGT1A1, UGT1A7, USB1, USF3, USH2A, USP7, USP8, VAMP1, VCAM1, VCL, VDR, VEGFA, VEGFC, VEGFD, VHL, VIM, VIP, VRK1, VTN, VWF, WDR62, WIF1, WNT1, WNT10A, WNT10B, WNT2B, WNT3, WNT3A, WNT4, WNT5A, WNT7A, WRAP53, WRN, WT1, WWOX, WWTR1, XAGE1A, XIAP, XPA, XPC, XPO1, XRCC1, XRCC2, XRCC3, XRCC4, XRCC5, XRCC6, XYLT1, XYLT2, YAP1, YBX1, YWHAE, YY1, ZEB1, ZEB2, ZFHX3, ZMPSTE24

Column: Table2.xlsx-DisGeNET-Gene_symbol
Caption: Click here for additional data file
Genes (733): ABCB1, ABCB4, ABCG2, ACHE, ACKR3, ACR, ACTB, ACVRL1, ADAM12, ADAM17, ADAM23, ADH1B, ADH1C, ADH7, AGER, AGRP, AGT, AHSA1, AIMP2, AKR1A1, AKT1, ALB, ALCAM, ALDH1A1, ALDH2, ALKBH1, ALOX15B, ALOX5, ANGPTL4, ANKRD36B, ANO1, ANXA1, ANXA2, APEX1, APRT, AR, AREG, ARF6, ARHGAP24, ARHGEF5, ARHGEF7, ARID3B, ARMC9, ARTN, ASAH1, ASAP1, ATF2, ATM, ATP7B, AURKA, AURKB, AVP, AXIN2, AXL, BAP1, BAX, BBC3, BCL10, BCL2, BCL2L1, BCL2L11, BDNF, BIRC2, BIRC3, BIRC5, BMI1, BRAF, BRCA1, BRCA2, BSG, BST2, C1GALT1, CA9, CALCR, CALR, CASP3, CASP8, CASP9, CBFA2T2, CBLL2, CCL2, CCN2, CCND1, CCR5, CCR7, CD151, CD24, CD247, CD274, CD34, CD40, CD44, CD82, CDC73, CDH1, CDH11, CDH19, CDK2, CDK2AP1, CDKN1A, CDKN1B, CDKN2A, CDKN3, CEACAM6, CHEK1, CHRNA3, CHRNA5, CHUK, CIB1, CIP2A, CISD2, CISH, CKAP4, CKMT1A, CKMT1B, CLOCK, CNFN, CNP, COASY, COL11A2, COL18A1, COL1A2, COMMD3-BMI1, COPS5, COX5A, COX8A, CPOX, CPVL, CREBBP, CRK, CRP, CSF2, CSF3, CSF3R, CSMD1, CSMD2, CSNK2A1, CTCF, CTLA4, CTNNB1, CTSB, CTTN, CXCL1, CXCL12, CXCL14, CXCL8, CXCR4, CYBB, CYGB, CYLD, CYP1A1, CYP1B1, CYP2A13, CYP2B6, CYP2C19, CYP2C9, CYP2D6, CYP2D7, CYP2E1, CYP2R1, DAPK1, DCDC2, DCLK1, DCTN6, DDIT3, DDR1, DEFB103A, DEFB103B, DEK, DHFR, DICER1, DNAJB7, DNASE1L1, DNMT1, DNMT3B, DOK1, DPYD, DSG1, DSG3, DSPP, E2F1, ECE1, EDNRB, EGF, EGFR, EGR1, EIF4E, EIF4EBP1, EIF4G1, EIF6, ELAVL2, ELK3, ENO1, ENTPD1, EPCAM, EPHA2, EPHA3, EPHB1, EPHB2, EPHX1, EPO, EPS8, ERBB2, ERBB3, ERCC1, ERCC2, ERCC3, ERCC5, ERCC6, ESM1, ESS2, EXO1, EXTL3, EZH2, F2RL1, F2RL3, FADD, FANCD2, FASLG, FAT1, FCGR1A, FCGR2A, FCGR3A, FGF3, FGFR1, FGFR2, FGFR4, FHIT, FJX1, FOS, FOSB, FOXH1, FOXO3, FOXP1, G3BP1, GABPA, GAL, GALC, GALNS, GALR1, GALR2, GCLC, GDF15, GDNF, GGT1, GGTLC3, GHRL, GLB1, GNG7, GOLIM4, GPR4, GPX1, GPX3, GPX4, GRAP2, GRN, GSK3B, GSTA2, GSTK1, GSTM1, GSTM2, GSTM3, GSTP1, GSTT1, GUSB, GZMB, HAVCR1, HAVCR2, HDAC4, HDAC9, HGF, HIF1A, HK2, HLA-A, HLA-C, HLA-DRB4, HLTF, HMGA2, HOOK2, HOPX, HOXD10, HOXD11, HP, HPGDS, HPSE, HPSE2, HRAS, HSP90AA1, HSP90B1, HSPA4, HSPA5, HSPB1, HSPB2, HSPB3, HSPD1, IFI27, IFNA2, IFNG, IGF1, IGF1R, IGF2, IGF2BP2, IGF2R, IGFBP5, IGFBP7, IKBKB, IL10, IL13, IL13RA2, IL17A, IL18, IL1B, IL2, IL2RA, IL4, IL4R, IL6, ING1, ING3, ING4, ING5, INSR, INSRR, IQGAP1, IQSEC1, IRAK1, IRS1, ISG20, ITGA3, ITGA6, ITGB1, JAG1, JUN, JUNB, JUND, KCNA5, KCNH1, KDM5B, KDR, KEAP1, KIF22, KIF2A, KISS1, KLK2, KLK3, KMT2A, KMT2C, KNG1, KRAS, KRT17, KRT19, KRT20, LAMC2, LAT, LCK, LCN2, LDHA, LGALS1, LILRB1, LIN28A, LIN28B, LOC102724197, LOC107987479, LONP1, LOX, LRIG1, LTB, LTBP3, LTBR, LUC7L3, LY6D, MAGEA1, MAGED4, MAGED4B, MAL, MAP3K13, MAP3K5, MAPK1, MAPK12, MAPK14, MAPK6, MAPK8, MAPKAPK2, MCL1, MCM7, MDM2, MDM4, MELK, MET, MFAP1, MGMT, MGST1, MICA, MIF, MLC1, MLH1, MMP1, MMP10, MMP14, MMP17, MMP2, MMP3, MMP7, MMP8, MMP9, MOK, MRC1, MRE11, MSH2, MSH6, MT-CO2, MT-ND4, MTA3, MTDH, MTHFR, MTMR11, MTOR, MUL1, MUTYH, MYBBP1A, MYC, MYCBPAP, MYD88, MYH9, MYL2, MYL9, MYOF, NANS, NAT1, NAT2, NBN, NCOA1, NDUFA13, NEDD8, NEFL, NFATC1, NFE2L2, NHS, NLRP2, NLRP3, NOD1, NOL4, NOS2, NOTCH1, NPC1, NPEPPS, NQO1, NR1H2, NSD3, NT5E, NTRK2, NUAK1, OBP2A, OGG1, OPN1LW, OR10A4, P2RX1, P2RX2, P2RX3, P2RX4, P2RX5, P2RX6, P2RX7, P2RY1, P2RY2, PAEP, PAG1, PAIP2, PAK2, PALB2, PARP1, PAWR, PAX5, PCBP4, PCNA, PCP2, PDCD1, PDCD4, PDE5A, PDGFB, PDK2, PDLIM7, PDPN, PECAM1, PER1, PFN2, PHEX, PHF20, PIK3CA, PIK3CB, PIK3CD, PIK3CG, PIK3R1, PIK3R2, PIM1, PIWIL1, PIWIL4, PKD2, PKM, PKN2, PLAG1, PLAU, PLAUR, PLK3, POLDIP2, POMC, PON1, POSTN, POU2F1, POU5F1, POU5F1B, PPIG, PPP1R12C, PPP1R13B, PPP1R1A, PPP1R2C, PPP1R3B, PPP1R3C, PRAME, PRKN, PRMT1, PRMT5, PROS1, PRXL2A, PSAT1, PSMA1, PSMD9, PTEN, PTGER4, PTGES, PTGIS, PTGS2, PTHLH, PTK2, PTK2B, PTPN11, PTPN13, PTPRC, PTPRT, PTTG1IP, PTX3, RAB25, RAC1, RAD17, RAD50, RAD51, RAD51C, RAD52, RARB, RARS1, RASA2, RASSF1, RASSF2, RB1, RBL1, RBP4, RBX1, RECQL5, REG3A, REG3G, REL, RELB, RFC1, RHBDF1, RHOBTB1, RITA1, RNF19A, ROBO1, RORA, ROS1, RPE65, RPS27A, RPS9, RRM1, RRM2B, RUNX2, RUNX3, RYR2, S100A2, S100A4, S100A7, SCD, SCO2, SDC1, SDCCAG8, SEC14L2, SEC62, SELENBP1, SELP, SEMA4D, SERPINA1, SERPINB2, SERPINE1, SESN1, SESN2, SETDB1, SF3B1, SH3BP4, SHMT1, SHQ1, SKP2, SLC10A1, SLC12A9, SLC23A2, SLC2A1, SLC2A3, SLC43A2, SLC5A5, SLC6A2, SLC6A4, SLC6A8, SLC7A5, SLCO6A1, SLPI, SMAD4, SMARCA2, SMN1, SMN2, SMO, SMUG1, SNX8, SOAT1, SOCS3, SOD2, SOX11, SOX2, SOX9, SPARC, SPHK1, SPP1, SPRR1A, SRC, ST13, STAT1, STAT3, STAT5A, STAT5B, STIM1, STK11, STUB1, SULT1A1, TACSTD2, TAS2R13, TAS2R5, TAX1BP1, TBC1D9, TBPL1, TCF12, TCF21, TCHP, TDP2, TERF2, TERT, TET2, TET3, TFPI, TFRC, TGFA, TGFB1, TGFBR1, TGFBR2, TGM3, TICAM2, TIMELESS, TIMP2, TIMP3, TLR3, TLR4, TLR8, TMC8, TMED7, TMED7-TICAM2, TMEM97, TNC, TNF, TNFAIP2, TNFRSF10A, TNFRSF10B, TNFRSF10D, TNFRSF1A, TNFRSF4, TNFRSF9, TNFSF10, TP53, TP63, TP73, TPI1, TRIM63, TRIP13, TRPC4, TRPM7, TSPAN31, TTR, TUBE1, TWIST1, TXN, TYMP, TYMS, UBC, UBE2Q2, UGCG, UGT1A1, UGT1A6, UGT1A7, UGT2B17, UROD, USP9X, UVRAG, VDR, VEGFA, VHL, VHLL, WEE1, WIF1, WRAP53, WT1, WWOX, XIAP, XPC, XPO1, XRCC1, XRCC2, XRCC3, XRCC5, YAP1, ZBTB32, ZEB2, ZFP36, ZNF331, ZNF395, ZNF654, ZNF703, ZNRD2

Column: Table1.xlsx-Table_S1-Gene_symbol
Caption: Click here for additional data file
Genes (506): ABCB1, ABCC1, ABCG2, ABL1, ACE, ACHE, ACKR3, ACP1, ACVRL1, ADAMTS4, ADAMTS5, ADORA1, ADORA2A, ADORA3, AGTR1, AHR, AKR1A1, AKR1B1, AKR1B10, AKR1C1, AKR1C2, AKR1C3, AKR1C4, AKT1, ALK, ALOX12, ALOX15, ALOX5, ALOX5AP, ALPL, AMPD2, AMY1A, APEX1, APH1A, APH1B, APP, AR, ARG1, ATP12A, AURKA, AURKAIP1, AURKB, AVPR1A, AVPR2, AXL, BACE1, BACE2, BCHE, BCL2A1, BCL2L1, C5AR1, CA1, CA12, CA13, CA14, CA2, CA3, CA4, CA5A, CA6, CA7, CA9, CACNA1B, CACNA2D1, CACNA2D2, CALM1, CAMK2B, CASP3, CASP7, CASR, CBFB, CBR1, CCKBR, CCNB1, CCNB2, CCNB3, CCNC, CCND1, CCND2, CCND3, CCNT1, CCR1, CD38, CD81, CDC25A, CDC25B, CDC7, CDK1, CDK16, CDK17, CDK18, CDK2, CDK3, CDK4, CDK5, CDK5R1, CDK6, CDK7, CDK8, CDK9, CES1, CES2, CFD, CFTR, CHEK1, CHRM1, CHRM2, CHUK, CLK1, CLK2, CLK3, CLK4, CMA1, CNR1, CNR2, CPT1A, CRHR1, CSF1R, CSNK1D, CSNK2A1, CTRC, CTSA, CTSB, CTSD, CTSG, CTSL, CXCR1, CYP17A1, CYP19A1, CYP1A1, CYP1A2, CYP1B1, CYP26A1, CYP26B1, CYP2C19, CYP2C9, CYP2D6, CYP3A4, CYP51A1, CYSLTR1, DAGLA, DAPK1, DHCR7, DHODH, DRD1, DRD2, DRD3, DRD4, DUT, DYRK1A, DYRK1B, ECE1, EDNRA, EDNRB, EGFR, EGLN1, ENPP2, EPAS1, EPHA2, EPHB3, EPHX1, EPHX2, ERBB2, ESR1, ESR2, ESRRA, ESRRB, F10, F11, F2, F2R, F9, FAAH, FABP1, FABP3, FABP4, FABP5, FDFT1, FFAR1, FKBP1A, FKBP4, FKBP5, FLT1, FLT3, FNTA, FNTB, FYN, G6PD, GABRA1, GABRA2, GABRA3, GABRA5, GABRB3, GABRG2, GCGR, GLO1, GLRA1, GLRA2, GPBAR1, GPR119, GPR35, GRIA2, GRIN1, GRIN2A, GRK6, GRM1, GRM2, GSK3A, GSK3B, HAO1, HCRTR1, HCRTR2, HDAC6, HIF1A, HMGCR, HPGD, HPGDS, HSD11B1, HSD11B2, HSD17B1, HSD17B2, HSD17B3, HSF1, HSP90AA1, HSP90AB1, HSP90B1, HSPA1A, HTR2A, HTR2C, ICAM1, IDH1, IDO1, IGF1R, IGFBP1, IGFBP2, IGFBP3, IGFBP4, IGFBP5, IGFBP6, IKBKB, IKBKE, IL6ST, IMPDH1, IMPDH2, INSR, ITGA2B, ITGA4, ITGAL, ITGAV, ITGB1, ITGB2, ITGB3, ITGB5, ITGB7, ITK, JAK1, JAK3, KCNA5, KCNH2, KCNK3, KCNMA1, KDM4E, KDM5A, KDR, KIF11, KIT, LCK, LDLR, LIPE, LNPEP, LPAR1, LPAR2, LPAR3, LPAR4, LPAR5, LPAR6, LRRK2, LTB4R, MAOA, MAOB, MAP2, MAP2K1, MAP3K14, MAP3K20, MAPK1, MAPK10, MAPK11, MAPK13, MAPK14, MAPK15, MAPK3, MAPK7, MAPK8, MAPK9, MAPT, MC1R, MC3R, MC4R, MC5R, MCHR1, MCL1, MDM2, MDM4, MERTK, MET, METAP2, MGAM, MIF, MME, MMP1, MMP12, MMP13, MMP14, MMP2, MMP3, MMP7, MMP8, MMP9, MPG, MPO, MTNR1A, MTNR1B, MTOR, MYLK, NAE1, NCSTN, NEK2, NEK6, NLRP3, NOS2, NOX4, NPC1L1, NQO2, NR1H2, NR1H3, NR1H4, NR1I2, NR1I3, NR3C1, NR3C2, NTRK1, NTRK2, NTSR1, NUAK1, ODC1, OGT, OPRD1, OPRK1, OPRM1, OXTR, P2RX3, P2RX7, P2RY12, PAK1, PARP1, PCSK7, PDE10A, PDE2A, PDE4A, PDE4B, PDE4C, PDE4D, PDE5A, PDE6A, PDGFRA, PDGFRB, PER2, PFKFB3, PGA5, PGGT1B, PGR, PIK3CA, PIK3CB, PIK3CD, PIK3CG, PIK3R1, PIM1, PKN1, PLA2G1B, PLA2G2A, PLA2G4A, PLAT, PLAU, PLCG1, PLEC, PLG, PLK1, PLK4, POLB, PPARA, PPARD, PPARG, PREP, PRKCA, PRKCB, PRKCD, PRKCE, PRKCG, PRKCH, PRKCQ, PRKDC, PRSS1, PSEN1, PSEN2, PSENEN, PTGDR, PTGDR2, PTGER1, PTGER2, PTGER3, PTGER4, PTGES, PTGFR, PTGIR, PTGS1, PTGS2, PTK2, PTP4A3, PTPN1, PTPN11, PTPN2, PTPN6, PTPRF, PTPRS, PYGL, RASGRP3, RBP4, REN, RIPK2, RIPK3, ROCK2, RORA, RORC, RPS6KA5, S1PR1, S1PR2, S1PR3, S1PR4, S1PR5, SAE1, SCD, SCN5A, SCN9A, SERPINA6, SERPINE1, SGK1, SHBG, SHH, SIGMAR1, SIRT1, SLC10A2, SLC16A1, SLC22A12, SLC22A6, SLC5A2, SLC6A1, SLC6A2, SLC6A3, SLC6A4, SLC6A9, SLC8A1, SMO, SNCA, SQLE, SRC, SRD5A1, SRD5A2, SREBF2, ST6GAL1, STAT5B, STK16, STS, SYK, TACR1, TACR2, TAS2R31, TBK1, TBXA2R, TBXAS1, TERT, TGFBR1, TGFBR2, THRA, THRB, TK2, TKT, TNF, TNKS, TNKS2, TOP1, TOP2A, TRPA1, TRPM8, TRPV1, TRPV4, TTK, TTL, TTR, TYMS, TYR, TYRO3, UBA2, UBLCP1, UGT2B7, VDR, XDH
